Paper: PMC13764098
Gene lists read by software from the paper's tables and supplementary files (Rummagene). Names were converted to human gene symbols, whatever the organism studied; row order is not kept.

Column: v1.xml-Table_1-Enzyme
Genes (6): MUTYH NEIL1 NEIL2 NEIL3 NTHL1 OGG1
